Paper: PMC13809849
Source: Rummagene, which extracts columns of genes from supplementary tables. Genes are given as human symbols even where the study used another organism, and not in the table's order.

Column: v1.xml-TABLE_1-Gene_s
Genes (8): EDN3 EDNRB KIFBP PAX3 PHOX2B RET SOX10 ZEB2
